Paper: PMC11157005
Source: Rummagene, which extracts columns of genes from supplementary tables. Genes are given as human symbols even where the study used another organism, and not in the table's order.

Column: Table1.DOCX-0-Selected_candidate_genes
Genes (10): THSD7B EPHA7 CNTN5 CSMD1 FLT4 CAMK1D CNTN4 KCNIP1 NKAIN2 DLGAP1
